Source: Rummagene, which extracts columns of genes from supplementary tables. Genes are given as human symbols even where the study used another organism, and not in the table's order.

Genes (987): ABLIM1 ACAP2 ACTB ACTBL2 ACTC1 ACTG1 ACTL6A ACTN1 ACTN2 ACTN4 ACTR1A ACTR2 ACTR3 ACTR5 ACTR6 ACTR8 ADD1 ADD3 ADGRG1 ADGRG6 ADRM1 AGAP1 AGAP3 AHNAK AHNAK2 AJUBA ALCAM ANK2 ANK3 ANKFY1 ANKLE2 ANKMY2 ANKRD11 ANKRD12 ANKRD17 ANKRD20A1 ANKRD27 ANKRD28 ANKZF1 ANLN ANXA1 ANXA11 ANXA13 ANXA2 ANXA3 ANXA4 ANXA5 ANXA6 ANXA7 ANXA9 APBB2 APC APLP2 APP ARCN1 ARFGEF3 ARGLU1 ARHGAP45 ARMC1 ARMC10 ARMC6 ARMC8 ARMC9 ARMCX3 ARPC1A ARPC1B ARPC2 ARPC3 ARPC4 ARPC5 ARPC5L ARPIN ARVCF ASAP2 ATAD1 ATAD2 ATAD3A ATAD3B ATAD5 ATL2 ATL3 ATP5MK BAIAP2 BAIAP2L1 BAIAP2L2 BANF1 BCAM BICD1 BIN1 BLOC1S2 BLOC1S3 BMS1 BOLA2B BORCS6 BRIX1 BRWD1 BSG C1QBP C3 CADM1 CADM4 CAP1 CAP2 CAPG CAPZA1 CAPZA2 CAPZB CAV1 CDC42SE2 CDC50A CDC50B CDCP1 CDH1 CDH13 CDH3 CDPF1 CDR2 CDT1 CEMIP2 CENPB CENPC CENPE CENPF CEP112 CEP128 CEP131 CEP152 CEP170 CEP170B CEP192 CEP250 CEP290 CEP350 CEP41 CEP44 CEP55 CEP76 CERT1 CETN2 CETN3 CFAP20 CFAP57 CFAP61 CFAP97 CFL1 CFL2 CGN CHAF1A CHAF1B CHIC2 CHORDC1 CHRAC1 CIAO1 CISD1 CISD2 CKAP2 CKAP2L CKAP4 CKAP5 CLASP1 CLASP2 CLDN2 CLDN3 CLDN4 CLDN7 CLDND1 CLIP1 CLIP2 CLPTM1 CLUH CMC1 CMC2 CMTM4 CMTM6 CMTM7 CNKSR2 CNN2 CNN3 CNTNAP1 CNTNAP4 COBL COBLL1 COG1 COG2 COG3 COG5 COG6 COIL COL6A1 COPB2 COPE COPG1 COPG2 COPZ1 CORO1A CORO1B CORO1C CORO7 COTL1 CRB3 CRELD1 CRELD2 CRIM1 CRIPT CROCC CSE1L CSPP1 CSRP1 CTNNA1 CTNNA2 CTNNB1 CTNND1 CTTN CTTNBP2NL CYFIP1 CYSRT1 DAB2IP DAG1 DBN1 DBNL DCTN1 DCTN2 DCTN3 DCTN4 DLG5 DLGAP4 DLGAP5 DMAC1 DMD DNAH5 DNAH9 DNM1 DNM1L DNM2 DNM3 DNMBP DRAP1 DSC2 DSG2 DSN1 DSP DST DSTN DTNB DYNC1H1 DYNC1I2 DYNC1LI2 DYNLT1 EHBP1 EHBP1L1 EHD1 EHD2 EHD4 ELMO2 ELMO3 EMC1 EMC10 EMC2 EMC3 EMC4 EMC6 EMC7 EMC8 EMD EML4 ENAH EPB41 EPB41L1 EPB41L2 EPB41L3 EPB41L4B EPB41L5 EPCAM EPDR1 EPPK1 EPS8L1 EPS8L2 EPS8L3 ERGIC1 ERGIC3 ERLEC1 ERLIN1 ERLIN2 ERP29 ERP44 ESAM ESPL1 EVPL EZR FARP1 FARP2 FAT1 FAT3 FBL FBLL1 FERMT1 FHDC1 FHOD1 FIS1 FLG FLII FLNA FLNB FLOT1 FLOT2 FMN1 FMN2 FMNL2 FNBP1L FNBP4 FNDC1 FNDC3A FNDC3B FRAS1 FRY FSCN1 FSIP2 GAN GBF1 GCC2 GDAP1 GDAP2 GEMIN4 GEMIN5 GET4 GGA1 GGA2 GIPC1 GJB3 GLG1 GLOD4 GMCL1 GMIP GOLGA2 GOLGA3 GOLGA4 GOLGA5 GOLGA7 GOLGB1 GOLIM4 GOLM1 GOLPH3 GOPC GORASP2 GOSR1 GOSR2 GPAA1 GPALPP1 GPC1 GPC4 GPHN GRIPAP1 GSN HAUS1 HAUS6 HAUS8 HCFC1 HIP1 HIRIP3 HJURP HLA-A HLA-B HLA-C HLA-DQB1 HLA-E HLA-F HM13 HMG20A HMGA2 HMGN5 HOMER1 HOMER3 HOOK1 HOOK2 HOOK3 HP1BP3 HRG HRNR HSPG2 HTT HYDIN IBA57 ICA1 ICAM1 ICAM5 IMMT INF2 INTS14 IQGAP1 IQSEC1 IRAG2 ISCU ITFG1 ITGA2 ITGA3 ITGA5 ITGA6 ITGAV ITGB1 ITGB2 ITGB3 ITGB4 ITGB5 ITGB6 ITGB7 ITM2C ITPRID2 ITSN2 IVNS1ABP JAKMIP3 JPH1 JPT1 JSRP1 JUP KANK1 KATNAL2 KBTBD11 KBTBD2 KBTBD3 KEAP1 KIFBP KIRREL1 KLHDC4 KLHL41 KLHL42 KLHL7 KLHL9 KNSTRN KNTC1 KRIT1 KRT1 KRT10 KRT13 KRT14 KRT15 KRT16 KRT18 KRT19 KRT2 KRT34 KRT35 KRT36 KRT38 KRT4 KRT5 KRT6A KRT6C KRT77 KRT8 KRT80 KRT9 KRTCAP2 KRTCAP3 LAD1 LAMA5 LAMB1 LAMB3 LAMC1 LAMC2 LAMC3 LAMP1 LAMP2 LAMTOR1 LAMTOR2 LAMTOR3 LAMTOR4 LAS1L LASP1 LAT2 LEMD2 LEMD3 LGALS1 LGALS3 LGALS3BP LGALS8 LIMA1 LIMCH1 LIMD1 LIMS1 LIN7C LMAN1 LMO7 LMOD1 LOC100653049 LPP LTV1 MACF1 MACO1 MAL2 MAP1LC3A MAP1LC3B MAP1LC3B2 MAP1S MAP4 MAP7 MAP7D1 MAP7D2 MAPRE1 MAPRE2 MAPRE3 MAPT MARCKSL1 MARVELD2 MARVELD3 MAVS MBP MCU MCUR1 MDN1 MFAP1 MFF MFN1 MFN2 MGME1 MICOS10 MICU1 MICU2 MIS12 MISP MITD1 MMS19 MPC2 MPP1 MPRIP MPV17 MPV17L2 MPZL1 MPZL2 MRM1 MRRF MRTO4 MTCH1 MTCH2 MTCL1 MTERF1 MTERF3 MTERF4 MTFMT MTFP1 MTFR1L MTG1 MTIF3 MTMR10 MTMR2 MTMR6 MTO1 MTPAP MTPN MTX1 MUC13 MUL1 MVP MXRA7 MYBPC1 MYH10 MYH11 MYH14 MYH7B MYH9 MYL12A MYL12B MYL3 MYL6 MYLK MYO15A MYO18A MYO18B MYO19 MYO1B MYO1C MYO1D MYO1E MYO5A MYO5B MYO5C MYO6 MYO9B MYOF MZT2A MZT2B NCKAP1 NDC1 NDC80 NEBL NEMP1 NES NF2 NIFK NISCH NOL10 NOL11 NOL12 NOL3 NOL4L NOL6 NOL7 NOL8 NOL9 NOLC1 NOM1 NPM2 NPM3 NPTN NRM NSA2 NSL1 NUF2 NUMA1 NUP107 NUP133 NUP153 NUP155 NUP160 NUP188 NUP205 NUP210 NUP210L NUP214 NUP35 NUP37 NUP42 NUP43 NUP50 NUP54 NUP58 NUP62 NUP85 NUP93 NUSAP1 OBSCN OCLN OLFML2A PACS2 PACSIN2 PACSIN3 PAFAH1B1 PAFAH1B2 PAFAH1B3 PALLD PARD3 PARD3B PARD6B PARL PARVA PATJ PCDH1 PCDH12 PCDH7 PCDHGA5 PCDHGA7 PCLO PDLIM1 PDLIM2 PDLIM5 PDLIM7 PDS5A PDS5B PDZD11 PDZD8 PDZK1IP1 PES1 PEX11B PEX16 PEX3 PFN1 PFN2 PHC1 PHC2 PHIP PHLDA1 PHLDA2 PHLDB2 PICK1 PIP4P1 PIP4P2 PKP2 PKP3 PKP4 PLEC PLEKHA1 PLEKHA4 PLEKHA5 PLEKHA6 PLEKHA7 PLEKHD1 PLEKHF1 PLEKHF2 PLEKHG3 PLEKHH3 PLEKHM2 PLEKHN1 PLIN3 PLS1 PLS3 PLXNA1 PLXNB2 PLXND1 PNN PODXL POM121 POM121C PPFIBP1 PPFIBP2 PPHLN1 PPL PRC1 PSD2 PSD3 PSRC1 PTCD3 PXN RACGAP1 RANBP10 RB1CC1 RBFA RDX RFTN1 RMDN1 RMDN2 RMDN3 RPF2 RRS1 RTN1 RTN3 RTN4 RTN4R RTTN RUFY4 SAC3D1 SACM1L SAMM50 SAPCD2 SCIN SCO2 SCRIB SDAD1 SDC1 SDC4 SDCBP SEC62 SEH1L SELENOS SEMA4B SEMA4C SEMA4D SERINC1 SERINC5 SGO1 SGO2 SHROOM3 SHTN1 SIPA1L1 SIPA1L2 SIPA1L3 SKA1 SKA2 SKA3 SKIC8 SLAIN2 SLAMF7 SLMAP SMARCA5 SMARCAL1 SMDT1 SMIM12 SMIM20 SMIM8 SMTN SNAP23 SNAP29 SNAP47 SNAPIN SNTB1 SNTB2 SNX1 SNX2 SORBS1 SORBS2 SORBS3 SPAG5 SPAG7 SPAG9 SPAST SPECC1 SPECC1L SPEG SPTAN1 SPTB SPTBN1 SPTBN2 SPTBN5 SRGAP2 SRGAP3 STIM1 STING1 STMN1 STMN2 STOM STRIP1 SUCO SUGT1 SUN1 SUN2 SURF1 SURF2 SURF4 SURF6 SVIL SWAP70 SYBU SYCE1L SYNE1 SYNE2 SYPL1 TACC1 TACC2 TACC3 TAGLN2 TAPBPL TAPT1 TBCA TBCB TBCC TBCD TBCE TECPR1 TENM3 TGOLN2 THBS1 TJP1 TJP2 TJP3 TLN1 TLN2 TM7SF2 TM9SF1 TM9SF2 TM9SF3 TM9SF4 TMBIM1 TMCC1 TMCC3 TMCO1 TMCO6 TMEM102 TMEM106B TMEM11 TMEM115 TMEM120A TMEM120B TMEM126A TMEM126B TMEM128 TMEM132A TMEM134 TMEM135 TMEM14C TMEM160 TMEM161B TMEM165 TMEM167A TMEM177 TMEM179B TMEM192 TMEM201 TMEM205 TMEM209 TMEM214 TMEM222 TMEM223 TMEM230 TMEM237 TMEM245 TMEM254 TMEM256 TMEM258 TMEM259 TMEM260 TMEM33 TMEM38B TMEM39B TMEM41A TMEM41B TMEM43 TMEM51 TMEM62 TMEM63A TMEM65 TMEM69 TMEM70 TMEM87A TMEM87B TMEM97 TMOD3 TMSB10 TMSB4X TMTC3 TNNC1 TNS3 TOR1A TOR1AIP1 TOR1AIP2 TPM1 TPM2 TPM3 TPM4 TPR TPX2 TRIOBP TTN TUBA1C TUBA4A TUBA4B TUBB TUBB2B TUBB3 TUBB4B TUBB6 TUBB8 TUBG1 TUBG2 TUBGCP2 TUBGCP3 TUBGCP4 TVP23B TVP23C TWF1 TWF2 UQCC5 URB1 URB2 UTP18 UTP20 UTP3 UTP6 UTRN VASP VCL VEZT VIL1 VMA12 VPS51 VWA5B1 VWA8 WASF2 WDR1 WDR11 WDR12 WDR13 WDR18 WDR20 WDR24 WDR25 WDR3 WDR33 WDR36 WDR37 WDR41 WDR43 WDR44 WDR45B WDR48 WDR5 WDR55 WDR59 WDR6 WDR70 WDR74 WDR75 WDR76 WDR77 WDR82 WDR83 WDR87 WDR89 WDR91 WIPF2 XIRP2 YIF1A YIF1B YIPF3 YIPF4 YIPF5 YIPF6 ZW10 ZWINT ZYX
Column: mmc2.xlsx-Structure_forming-Table_S3_Mass-spectrometry_proteome_related_to_Figure_2

Genes (111): A1BG AASDHPPT AGRN AHSG ALG1 ALG10 ALG10B ALG13 ALG2 ALG5 ALG6 ALG9 ATXN10 B3GNT3 B4GALT5 B4GALT6 BROX BTN2A1 C1GALT1 C1GALT1C1 CHPF2 CHST3 COLGALT1 CRTAP DCD DDOST DOLPP1 DPM1 DPM3 DPY19L1 DPY19L3 EXT2 FDFT1 FDPS FNTA FNTB FUCA2 FUT4 FUT8 GALNT12 GALNT5 GALNT6 GALNT7 GBE1 GNS GPA33 ICMT MAN1A1 MAN1A2 MAN1B1 MAN2A1 MAN2A2 MAN2B1 MGAT1 MGAT2 MGAT4A MGAT5 MGAT5B MIF MLEC MOGS MPDU1 MPP7 NGLY1 NMT1 OGT OSGEP OSTC PAG1 PALS1 PBDC1 PCMT1 PCYOX1 PIGA PIGG PIGK PIGO PIGQ PIGS PIGT PIGU PITPNB PLOD1 PLOD2 PLOD3 PLP2 POFUT1 POGLUT1 POGLUT3 POMGNT1 POMGNT2 POMK PORCN PPT1 PSAP PTAR1 RABGGTA RABGGTB RFT1 SBSPON SDC3 SDF2 SDF2L1 SPTLC1 ST6GALNAC2 STT3A STT3B TAPBP TSKU UGGT1 UXS1
Column: mmc2.xlsx-PTM_lipoglycoprotein-Unnamed_2

Genes (192): AARS1 AARS2 AHSA1 AIMP1 AIMP2 CARS1 CARS2 CCT6A DARS1 DARS2 DENR DNAJA2 DNAJA3 DNAJB1 DNAJB11 DNAJB12 DNAJB14 DNAJB4 DNAJB6 DNAJC1 DNAJC10 DNAJC11 DNAJC13 DNAJC15 DNAJC17 DNAJC19 DNAJC2 DNAJC21 DNAJC3 DNAJC30 DNAJC4 DNAJC5 DNAJC7 DNAJC8 DNAJC9 DTD1 EARS2 EEF1A1 EEF1B2 EEF1D EEF1E1 EEF1G EEF2 EEFSEC EIF1 EIF1AD EIF1AX EIF2A EIF2AK2 EIF2AK3 EIF2AK4 EIF2B1 EIF2B2 EIF2B3 EIF2B4 EIF2B5 EIF2D EIF2S1 EIF2S2 EIF2S3 EIF3A EIF3B EIF3C EIF3D EIF3E EIF3F EIF3G EIF3H EIF3I EIF3J EIF3K EIF3L EIF3M EIF4A1 EIF4A2 EIF4A3 EIF4B EIF4E EIF4E2 EIF4G1 EIF4G2 EIF4G3 EIF4H EIF5 EIF5A EIF5B EIF6 EPRS1 ETF1 FARSA FARSB FKBP11 FKBP15 FKBP1A FKBP2 FKBP3 FKBP4 FKBP5 FKBP8 FKBP9 GATB GFM1 GFM2 HARS1 HARS2 HSP90AA1 HSP90AB1 HSP90B1 HSPA13 HSPA14 HSPA1A HSPA1B HSPA1L HSPA2 HSPA4 HSPA4L HSPA5 HSPA6 HSPA8 HSPA9 HSPB1 HSPBP1 HSPD1 HSPE1 HSPH1 IARS1 IARS2 IFT25 ITIH2 KARS1 LARS1 LARS2 MTIF2 MTOR NACA NACA2 NARS1 NGDN NPRL3 PET100 PFDN1 PFDN2 PFDN5 PFDN6 PIN1 PIN4 PPIA PPIB PPID PTRH1 PTRH2 PTRHD1 QRSL1 RARS1 RARS2 RICTOR RMND1 RMND5A RPTOR SGTA SIL1 SPCS1 SPCS2 SPCS3 SPPL2B SRP14 SRP19 SRP54 SRP68 SRP72 SRP9 SRPRB STIP1 TACO1 TARS1 TARS2 TCP1 TMA16 TMA7 TSFM TTC1 TTC3 TTC4 TUFM TXN TXNRD1 VARS1 VARS2 WARS1 WARS2 YARS1 YARS2
Column: mmc2.xlsx-Protein_syntheis_maturation-Unnamed_2

Genes (1143): AACS AASS ABAT ABHD10 ABHD11 ABHD12 ABHD13 ABHD14B ABHD16A ACAA1 ACAA2 ACACA ACACB ACAD8 ACAD9 ACADM ACADS ACADSB ACADVL ACAT1 ACAT2 ACBD3 ACBD5 ACBD6 ACBD7 ACLY ACO1 ACO2 ACOT13 ACOT2 ACOT7 ACOT8 ACOT9 ACOX1 ACSF2 ACSF3 ACSL1 ACSL3 ACSL4 ACSL5 ACSL6 ACSS2 ACY1 ADAM10 ADAM15 ADAM17 ADAM9 ADAR ADARB1 ADCY3 ADCY7 ADH5 ADI1 ADO ADPGK ADPRS ADSL ADSS2 AFG3L2 AGK AGL AGMAT AGPAT3 AGPAT5 AGPS AGR2 AGTPBP1 AHCY AHCYL1 AHCYL2 AK3 AK6 AK9 AKR1A1 AKR1E2 AKR7A2 ALAS1 ALDH16A1 ALDH18A1 ALDH1B1 ALDH1L1 ALDH1L2 ALDH2 ALDH3A1 ALDH3A2 ALDH3B1 ALDH4A1 ALDH5A1 ALDH6A1 ALDH7A1 ALDH9A1 ALDOA ALDOC ALKBH5 ALKBH6 AMPD2 AMZ2 APEH APEX1 APEX2 APMAP APRT ARG2 ARSD ASAH1 ASL ASMTL ASNS ASPH ASS1 ATE1 ATIC ATP5IF1 ATPAF1 AURKAIP1 AURKB AZIN2 B3GAT3 B4GALT1 BCAT2 BCKDHA BCKDHB BCKDK BCS1L BDH1 BDH2 BLM BLMH BLVRA BLVRB BPNT1 BPNT2 CA2 CA9 CAD CAPN1 CAPN2 CAPNS1 CARM1 CASP10 CASP3 CASP4 CASP6 CASP7 CASP8 CASP9 CAST CAT CAVIN1 CBR1 CBR3 CDIPT CDO1 CDS2 CEPT1 CERS2 CERS5 CERS6 CHDH CHID1 CHST3 CKMT1A CLYBL CMAS CMBL CMPK1 CNDP2 CNOT12 CNP COA1 COA3 COA6 COA7 COASY COMT COMTD1 COQ3 COQ9 COX11 COX15 COX17 COX19 COX20 COX4I1 COX5A COX5B COX6B1 COX6C COX7A2 COX7A2L COX7B COX7C COXFA4 CPA5 CPD CPOX CPT1A CPT2 CPVL CRAT CRLS1 CRYZ CRYZL1 CS CTH CTPS1 CTSA CTSB CTSC CTSD CTSH CTSL CTU2 CYB561D2 CYB5B CYB5R1 CYB5R3 CYBRD1 CYP20A1 DAGLB DBT DCAKD DCPH1 DCPS DCTD DCXR DDAH1 DDAH2 DDHD1 DDHD2 DDT DECR1 DECR2 DEGS1 DERA DERL1 DERL2 DGAT1 DGKE DHCR24 DHCR7 DHFR DHODH DHPS DHRS1 DHRS13 DHRS7 DHRS7B DHRSX DICER1 DIMT1 DIP2A DIP2B DIP2C DIS3 DIS3L DIS3L2 DLAT DLD DLST DMAC2 DNMT1 DNMT3A DNPEP DNPH1 DNTTIP1 DNTTIP2 DOT1L DPEP1 DPP3 DPP4 DPP7 DPP9 DPYS DPYSL2 DPYSL3 DUS3L EBP ECE1 ECE2 ECH1 ECHDC1 ECHS1 ECI1 ECI2 EEPD1 EGLN1 EHHADH EHMT1 EHMT2 ELAC2 ELOVL1 ELOVL6 ELOVL7 ELP2 ELP3 ELP4 EME1 EMG1 ENDOD1 ENGASE ENO1 ENO2 ENO3 ENOPH1 EPHX1 ERAP2 ERI3 ERO1A ERO1B ESCO1 ESCO2 ESD EXD2 EXO1 EXOG FA2H FADS1 FAH FAHD1 FAHD2A FAR1 FAR2 FASN FDFT1 FDPS FEN1 FH FITM2 FLAD1 FN3K FN3KRP FOXRED1 FTO FTSJ1 FTSJ3 FURIN G6PD GAA GAL3ST2 GALE GALK1 GALK2 GALM GALNT1 GALNT2 GALNT3 GAMT GANAB GAPDH GART GBA1 GCAT GCDH GCHFR GCLC GCLM GDPD3 GEN1 GFPT1 GFPT2 GGCT GGCX GGH GGT6 GHDC GK GLA GLB1 GLB1L2 GLCE GLO1 GLRX3 GLRX5 GLS GLT8D1 GLUD1 GLUL GLYR1 GMDS GMPPA GMPPB GMPR GNE GNPAT GNPDA1 GNPDA2 GNPNAT1 GOT1 GOT2 GPAM GPD1L GPD2 GPI GPT2 GPX1 GPX8 GRHPR GSDMD GSK3A GSK3B GSR GSS GSTK1 GSTM3 GSTO1 GSTP1 GSTT2 GSTT2B GSTZ1 GUK1 GYG1 GYS1 H6PD HACD1 HACD2 HACD3 HACL1 HACL2 HADH HADHA HADHB HAGH HASPIN HAT1 HCCS HDAC1 HDAC2 HDAC3 HDAC4 HDAC6 HDAC9 HELLS HELZ HELZ2 HEMK2 HEXA HEXB HIBADH HIBCH HINT2 HINT3 HK1 HK2 HLCS HMBS HMGCL HMGCR HMGCS1 HMOX1 HMOX2 HPRT1 HPSE HS2ST1 HSD17B10 HSD17B11 HSD17B12 HSD17B4 HSD17B7 HSDL2 HTRA2 HTRA4 IAH1 IDE IDH1 IDH2 IDH3A IDH3B IDH3G IDI1 IMPA1 IMPDH1 IMPDH2 ISOC1 ISOC2 ITPKC IVD KAT2A KAT5 KAT6A KAT6B KAT7 KAT8 KDM1A KDM1B KDM2A KDM2B KDM3A KDM3B KDM4B KDM4C KDM5A KDM6B KMT2A KMT2B KMT2C KMT2D KMT2E KMT5B KYAT3 LACTB LACTB2 LANCL1 LANCL2 LAP3 LCLAT1 LCMT2 LDHA LDHB LGMN LHPP LIPE LMF2 LNPEP LONP1 LONP2 LPCAT1 LPCAT2 LPCAT3 LPCAT4 LPGAT1 LPIN1 LSS LTA4H LYPLA1 LYPLA2 LYPLAL1 MALT1 MAOB MARS2 MAT1A MAT2A MAT2B MBD4 MBIP MBLAC2 MBOAT2 MBOAT7 MCAT MCCC1 MCCC2 MDH1 MDH2 ME1 ME2 MEPCE METAP1 METAP2 METTL1 METTL13 METTL14 METTL15 METTL16 METTL17 METTL18 METTL3 MGMT MGST1 MGST2 MGST3 MICAL1 MICAL2 MICAL3 MINPP1 MIPEP MLYCD MMEL1 MMP15 MMUT MOCOS MPI MPST MRM2 MRM3 MSMO1 MSRA MSRB2 MT-ATP6 MT-ATP8 MT-CO1 MT-CO2 MT-CO3 MT-ND1 MT-ND4 MT-ND5 MT-ND6 MTAP MTHFD1 MTHFD1L MTHFD2 MTHFSD MTR MUS81 MVD MVK NAA10 NAA15 NAA16 NAA25 NAA30 NAA35 NAA40 NAA50 NADK2 NADSYN1 NAGA NAGK NAGLU NAMPT NANS NAPRT NAT10 NAT14 NCEH1 NDUFA10 NDUFA11 NDUFA12 NDUFA13 NDUFA2 NDUFA3 NDUFA5 NDUFA6 NDUFA7 NDUFA8 NDUFA9 NDUFAF1 NDUFAF2 NDUFAF3 NDUFAF4 NDUFAF7 NDUFB1 NDUFB10 NDUFB11 NDUFB3 NDUFB4 NDUFB5 NDUFB6 NDUFB7 NDUFB8 NDUFB9 NDUFC2 NDUFS1 NDUFS2 NDUFS3 NDUFS4 NDUFS5 NDUFS6 NDUFS7 NDUFS8 NDUFV1 NDUFV2 NDUFV3 NEIL2 NFS1 NIT2 NLN NME1-NME2 NME6 NME7 NNT NOSIP NPEPPS NQO1 NQO2 NRDC NSDHL NSF NSMCE1 NSMCE2 NSMCE4A NSUN2 NSUN4 NSUN5 NT5C NT5C3A NT5DC1 NTHL1 NTMT1 NUBP1 NUBP2 NUBPL NUDT15 NUDT16 NUDT16L1 NUDT19 NUDT2 NUDT21 NUDT4 NUDT4B NUDT5 NUDT9 OARD1 OAS3 OAT OAZ1 OGDH OGDHL OGFOD1 OGFOD3 OLA1 OMA1 OPLAH ORMDL1 ORMDL2 ORMDL3 OXA1L OXCT1 OXSM P3H1 P3H3 P3H4 P4HA1 P4HA2 P4HB P4HTM PAICS PAN3 PANK2 PANK4 PAPOLA PAPOLG PAPSS1 PARG PARN PARP1 PARP10 PARP12 PARP14 PARP9 PC PCBD1 PCCA PCCB PCIF1 PCK2 PCYT1A PCYT2 PDE12 PDE3B PDE4DIP PDE8A PDF PDHA1 PDHB PDHX PDIA3 PDIA4 PDIA5 PDIA6 PDP1 PDP2 PDPR PDXDC1 PDXK PECR PEPD PFAS PFKFB2 PFKFB3 PFKFB4 PFKL PFKM PFKP PGAM1 PGD PGK1 PGLS PGM1 PGM2 PGM3 PGP PGS1 PHGDH PHPT1 PI4K2A PI4K2B PIK3AP1 PIK3R4 PINX1 PIP4K2B PIP4K2C PIP5K1A PISD PITHD1 PITRM1 PKM PLA2G4A PLA2R1 PLAA PLAU PLBD2 PLCB2 PLCB3 PLCB4 PLCD1 PLCD3 PLCG1 PLCG2 PLCH1 PLCXD2 PLD2 PLD3 PLD6 PLG PLPPR4 PLSCR1 PLSCR3 PLSCR5 PM20D2 PMM2 PMPCA PMPCB PMVK PNKP PNP PNPLA2 PNPLA6 PNPLA8 PNPO PNPT1 POLA1 POLA2 POLB POLD1 POLD2 POLD3 POLDIP2 POLDIP3 POLE POLE3 POLE4 POLG POLR1A POLR1B POLR1C POLR1D POLR1E POLR2A POLR2B POLR2C POLR2D POLR2E POLR2G POLR2H POLR2I POLR2J POLR2J3 POLR2L POLR2M POLR3A POLR3E POLR3F POLR3H POLRMT PON2 POP1 POP4 POP5 POP7 POR PPA1 PPA2 PPAT PPCS PPIE PPIF PPIG PPIH PPIL1 PPIL2 PPIL3 PPIL4 PPIP5K2 PPWD1 PRCP PRDX1 PRDX2 PRDX3 PRDX4 PRDX5 PRDX6 PREP PRIM1 PRIM2 PRIMPOL PRMT1 PRMT3 PRMT5 PRPS1 PRPS2 PRPSAP1 PRPSAP2 PRSS23 PRSS8 PSAT1 PTDSS1 PTDSS2 PTER PTGES PTGES2 PTGES3 PTGR1 PTGR2 PTGR3 PUS1 PUS10 PUS7 PYCR1 PYCR2 PYCR3 PYGB QDPR QPCTL QPRT QSOX1 QSOX2 QTRT1 QTRT2 RAD1 RCL1 RDH11 RDH13 RECQL RETSAT REV1 REXO1 REXO4 RHBDD1 RHBDD2 RHBDF1 RIDA RNASEH1 RNASEH2A RNASEH2B RNASEH2C RNASET2 RNGTT RNH1 RNMT RNPEP RPAP1 RPAP2 RPAP3 RPE RPIA RPP14 RPP25L RPP30 RPP38 RPP40 RPUSD2 RPUSD3 RPUSD4 RRM1 RRM2 RRM2B RSBN1 RSBN1L RTCA RTCB SAMHD1 SC5D SCCPDH SCD SCD5 SCLY SCO1 SCP2 SDHA SDHAF4 SDHB SDHC SDHD SELENBP1 SELENOI SELENOT SEPHS1 SERPINA1 SERPINB1 SERPINB6 SERPINB8 SERPINB9 SERPINH1 SGMS2 SGPL1 SGPP1 SGPP2 SHMT1 SHMT2 SIAE SLFN14 SMG1 SMPD4 SMPDL3B SMS SOAT1 SOD1 SOD2 SORD SPINT1 SPINT2 SPR SQOR SRD5A3 SRM ST3GAL2 STAMBP STAMBPL1 STEAP2 STEAP3 SUCLA2 SUCLG1 SUCLG2 SULF1 SULT2B1 SUMF2 SUOX SUPV3L1 TAF15 TAF1C TAF3 TAF5L TAF6L TAF8 TAF9B TALDO1 TAOK1 TAOK2 TATDN1 TATDN2 TBK1 TDP1 TDP2 TECR TEP1 TET2 TGS1 THAP4 THEM6 THNSL1 THOP1 THTPA TIMM10 TIMM13 TIMM17A TIMM17B TIMM21 TIMM22 TIMM44 TIMM50 TIMM8B TIMM9 TIMMDC1 TIMP2 TK1 TKFC TKT TKTL2 TMT1A TMT1B TMX1 TMX2 TMX3 TMX4 TOMM20 TOMM22 TOMM34 TOMM40 TOMM5 TOMM7 TOMM70 TOP3B TOPBP1 TOPORS TPH1 TPI1 TPP1 TPP2 TRAM1 TREX1 TRMT1 TRMT10C TRMT112 TRMT1L TRMT2A TRMT5 TRMT6 TRMT61A TRMT61B TRNT1 TRUB1 TRUB2 TSEN34 TST TTLL12 TXNDC12 TXNDC15 TXNDC17 TXNDC5 TXNDC9 TXNIP TXNL1 TXNL4A TXNL4B TYMS UCK2 UEVLD UFL1 UFSP2 UGDH UGP2 UGT8 UMPS UNG UQCRB UQCRC1 UQCRC2 UQCRFS1 UQCRH UROD VCP VCPIP1 VKORC1 VKORC1L1 VMA21 WRN WRNIP1 XDH XPNPEP1 XPNPEP3 XRN1 XRN2 XXYLT1 XYLT2 YME1L1 YRDC YWHAB YWHAE YWHAG YWHAH YWHAQ YWHAZ ZMPSTE24
Column: mmc2.xlsx-Enzymes_Reg_Inhs_Transferases-Table_S3_Mass-spectrometry_proteome_related_to_Figure_2

Genes (705): ABCA2 ABCA3 ABCB1 ABCB10 ABCB11 ABCB7 ABCB8 ABCC1 ABCC3 ABCC4 ABCD1 ABCD3 ABCE1 ABCF1 ABCF2 ABCF3 AFP AGFG1 ALB ALYREF ANO10 AP1AR AP1B1 AP1G1 AP1G2 AP1M1 AP1M2 AP1S1 AP2A1 AP2A2 AP2B1 AP2M1 AP2S1 AP3B1 AP3D1 AP3M1 AP3S1 AP4B1 AP5S1 APOB APOD APOL2 APOO APOOL ARF3 ARF4 ARF5 ARF6 ARFGAP1 ARFGAP2 ARFGEF1 ARFGEF2 ARFIP1 ARFIP2 ARFRP1 ARL1 ARL13B ARL15 ARL2 ARL3 ARL5B ARL6IP1 ARL6IP4 ARL6IP5 ARL6IP6 ARL8A ARL8B ARRDC1 ARV1 ATOX1 ATP11A ATP11B ATP11C ATP12A ATP13A1 ATP13A2 ATP1A1 ATP1B1 ATP1B3 ATP2A1 ATP2A2 ATP2B1 ATP2B4 ATP2C1 ATP2C2 ATP4A ATP5F1A ATP5F1B ATP5F1C ATP5F1D ATP5F1E ATP5ME ATP5MF ATP5MG ATP5PB ATP5PD ATP5PF ATP5PO ATP6AP1 ATP6V0A1 ATP6V0A2 ATP6V0C ATP6V0D1 ATP6V1A ATP6V1B2 ATP6V1C1 ATP6V1D ATP6V1E1 ATP6V1G1 ATP6V1H ATP8A2 ATP8B1 ATP9A ATP9B BET1 BPIFA3 CACNA1C CACNA1D CACNA1E CALD1 CALM1 CALM2 CALM3 CALR CALU CAMK2D CAMK2G CAMLG CANX CATSPER3 CCS CCT2 CCT3 CCT4 CCT5 CCT7 CCT8 CCZ1 CCZ1B CFTR CHM CHMP1A CHMP1B CHMP2A CHMP2B CHMP3 CHMP4A CHMP4B CHMP5 CHMP6 CHMP7 CLCC1 CLCN2 CLCN3 CLIC1 CLIC4 CLNS1A CLPB CLPP CLPX CLTA CLTB CLTC COMMD1 COPA COPB1 CUTC CYB5A CYBA CYC1 CYCS CYP51A1 DENND1A DENND3 DENND4A DENND4B DENND4C DENND6A DMAC2L DMXL1 DNAAF5 DNAH11 DNAH12 DNAH14 DNAH2 DNAJA1 DRC7 DYNC1LI1 DYNLL1 DYNLL2 DYNLRB1 DZANK1 EEA1 EFR3A ERC1 ERGIC3 ERI1 ESYT1 ESYT2 ETFA ETFB ETFDH EXOC1 EXOC4 EXOC5 EXOC6 EXOC6B EXOC7 EXOC8 EXOSC1 EXOSC2 EXOSC3 EXOSC4 EXOSC5 EXOSC6 EXOSC7 EXOSC8 EXPH5 FABP5 FCHO2 FDX1 FDXR FECH FER1L5 FTH1 FTL FXN GCSH GET3 GLTP GRPEL1 GRTP1 HAX1 HDLBP HEBP1 HEBP2 HPCAL1 IER3IP1 IFT172 IFT20 INTS13 IPO11 IPO4 IPO5 IPO7 IPO8 IPO9 IST1 JAGN1 KCMF1 KCNB1 KCNH5 KCNJ11 KCNK1 KCNK12 KCNQ1 KCNS1 KCTD18 KCTD3 KCTD5 KIF11 KIF13B KIF16B KIF18A KIF18B KIF1B KIF1C KIF20A KIF20B KIF21A KIF21B KIF22 KIF23 KIF2A KIF2C KIF3B KIF4A KIF5A KIF5B KIF7 KIFC1 KLC1 KLC2 KLC4 KPNA1 KPNA2 KPNA3 KPNA4 KPNA5 KPNA6 KPNA7 KPNB1 LMAN2 LMBRD1 LMBRD2 LRRC8A LRRC8B LRRC8C LRRC8D LRRC8E LSG1 LTF MAGT1 MCOLN3 MFSD6 MFSD8 MICALL1 MICALL2 MMGT1 MON1B MON2 MRS2 MTX2 MTX3 MVB12A NAPA NAPG NAXE NBAS NECAP1 NECAP2 NEMF NHERF1 NHERF2 NMD3 NOMO1 NOMO2 NOMO3 NRBP1 NSFL1C NUCB1 NUCB2 NUP88 NUP98 NUTF2 NXF1 OPTN OSBP OSBP2 OSBPL10 OSBPL11 OSBPL2 OSBPL3 OSBPL5 OSBPL8 OSBPL9 PEBP1 PEX19 PEX2 PEX5 PHAX PITPNA PRAF2 PSKH1 PXMP2 RAB10 RAB11A RAB11B RAB11FIP1 RAB11FIP2 RAB11FIP5 RAB12 RAB13 RAB14 RAB15 RAB17 RAB18 RAB1A RAB1B RAB20 RAB21 RAB22A RAB23 RAB24 RAB25 RAB27A RAB27B RAB29 RAB2A RAB2B RAB32 RAB33B RAB35 RAB3A RAB3B RAB3C RAB3D RAB3GAP1 RAB3GAP2 RAB3IL1 RAB3IP RAB40A RAB40AL RAB43 RAB4A RAB5A RAB5B RAB6A RAB7A RAB8B RAB9A RABEP1 RABEP2 RABGAP1 RABL2A RABL2B RABL3 RABL6 RAE1 RANBP1 RANBP2 RANBP3 RANBP6 RANGAP1 RCN1 RCN2 RGPD1 RGPD2 RGPD3 RGPD5 RGPD6 RGPD8 RIC1 RILPL1 RUNDC1 S100A10 S100A11 S100A13 S100A6 SAR1A SAR1B SARNP SCAMP1 SCAMP2 SCAMP3 SCAMP4 SCFD1 SCN7A SCRN1 SCRN2 SCYL1 SCYL2 SEC11A SEC11C SEC13 SEC16A SEC22A SEC22B SEC23A SEC23B SEC23IP SEC24A SEC24B SEC24C SEC24D SEC61A1 SEC61B SEC61G SEC63 SFT2D2 SFT2D3 SFXN1 SFXN2 SFXN3 SFXN4 SGTB SLC12A2 SLC12A4 SLC12A6 SLC12A7 SLC16A1 SLC16A10 SLC16A3 SLC17A5 SLC19A1 SLC1A1 SLC1A4 SLC1A5 SLC20A1 SLC20A2 SLC25A1 SLC25A10 SLC25A11 SLC25A12 SLC25A13 SLC25A15 SLC25A16 SLC25A17 SLC25A19 SLC25A20 SLC25A22 SLC25A24 SLC25A25 SLC25A26 SLC25A29 SLC25A3 SLC25A30 SLC25A32 SLC25A35 SLC25A4 SLC25A40 SLC25A46 SLC25A5 SLC25A51 SLC25A52 SLC25A6 SLC27A2 SLC27A3 SLC27A4 SLC27A6 SLC29A1 SLC2A1 SLC2A3 SLC30A1 SLC30A5 SLC30A6 SLC30A7 SLC30A9 SLC31A1 SLC33A1 SLC35A2 SLC35A3 SLC35B1 SLC35B2 SLC35E1 SLC35E2B SLC35F2 SLC35F6 SLC35G2 SLC35H1 SLC37A4 SLC38A10 SLC38A2 SLC39A10 SLC39A14 SLC39A3 SLC39A6 SLC39A7 SLC3A2 SLC41A3 SLC43A1 SLC44A1 SLC4A1AP SLC4A2 SLC4A7 SLC5A6 SLC67A1 SLC6A6 SLC75A1 SLC7A1 SLC7A5 SLC7A6 SLC7A7 SLC9A1 SLC9A6 SLC9A7 SLC9B2 SLCO4A1 SMAP1 SNF8 SNX12 SNX16 SNX17 SNX21 SNX27 SNX3 SNX33 SNX4 SNX5 SNX6 SNX8 SNX9 SPNS1 SPNS2 SRI STARD10 STARD9 STBD1 STON2 STRN STX10 STX12 STX16 STX17 STX3 STX4 STX5 STX6 STX7 STX8 STXBP1 STXBP2 STXBP3 STXBP5 SVIP SYNGR2 SYNRG TAP1 TAP2 TBC1D1 TBC1D10B TBC1D15 TBC1D24 TBC1D30 TBC1D4 TBC1D5 TBC1D8B TBC1D9B TCAF1 TF TFRC THOC1 THOC2 THOC3 THOC5 THOC6 THOC7 TIMM23 TMED1 TMED10 TMED2 TMED3 TMED4 TMED5 TMED7 TMED9 TNPO1 TNPO2 TNPO3 TOM1 TOM1L1 TOM1L2 TPCN1 TRAPPC1 TRAPPC3 TRAPPC4 TRAPPC5 TRAPPC8 TRAPPC9 TRPC1 TRPC3 TRPC5 TRPC6 TRPM4 TRPM7 TSPO UNC119B UNC13A UNC13B UNC13C UNC13D UNC45A UNC50 UNC80 UNC93B1 UPF2 UPF3B URI1 USE1 USO1 USP6NL VAMP2 VAMP3 VAMP5 VAMP7 VAMP8 VAPA VAPB VAT1 VBP1 VDAC1 VDAC2 VDAC3 VMP1 VPS11 VPS13A VPS13B VPS13C VPS16 VPS25 VPS26A VPS26B VPS28 VPS29 VPS33A VPS33B VPS35 VPS36 VPS37B VPS39 VPS45 VPS4A VPS4B VPS52 VPS53 VPS72 VPS8 VTA1 VTI1A VTI1B XPO1 XPO4 XPO5 XPO7 YKT6
Column: mmc2.xlsx-Transport_traffic-Unnamed_2

Paper: PMC12173752 (part 1 of 2)
